Paper: PMC7261917
Gene lists read by software from the paper's tables and supplementary files (Rummagene). Names were converted to human gene symbols, whatever the organism studied; row order is not kept.

Column: Table_10.xlsx-cell_cycle-gene
Caption: in other pathways were removed and the remained genes consisted of refined gene-specific pathways (**Supplementary Table 10**)  Click here for additional data file
Genes (72): DBF4, CDC6, SMC1A, ANAPC10, ANAPC11, ORC1, WEE2, RAD21, TTK, CDC26, CCNH, CDC20, RB1, STAG1, ORC6, MAD2L2, FZR1, CDC25A, STAG2, ABL1, CDK7, CDC7, ORC4, CCNA2, WEE1, BUB3, MCM3, MCM4, ANAPC1, CDC27, MAD1L1, E2F3, PTTG2, MAD2L1, ORC2, CDC45, CDC14A, SMC3, PCNA, TFDP2, E2F1, CDC23, E2F2, CDC16, MCM7, ANAPC7, MCM2, ZBTB17, ORC3, PLK1, CCNB3, CDKN2C, ESPL1, PTTG1, CDC14B, ANAPC4, CCNA1, MCM5, CDC25C, ANAPC13, SKP2, ANAPC5, BUB1, PRKDC, ANAPC2, BUB1B, MCM6, CDKN1C, PKMYT1, CDKN2D, ORC5, SMC1B

Column: Table_10.xlsx-Hippo_signaling_pathway-gene
Caption: in other pathways were removed and the remained genes consisted of refined gene-specific pathways (**Supplementary Table 10**)  Click here for additional data file
Genes (56): BIRC5, FRMD1, LLGL1, GLI2, WWTR1, DLG4, RASSF6, CRB2, TEAD4, DLG1, CTNNA1, AMOT, LATS2, PARD6G, TEAD3, MOB1A, CTNNA3, ITGB2, SAV1, PARD6B, PPP1CB, ACTG1, PRKCZ, WTIP, BIRC2, CCN2, AFP, CDH1, TEAD2, PPP1CA, NF2, DLG2, SCRIB, PARD6A, TP53BP2, AJUBA, DLG3, FRMD6, WWC1, MOB1B, PRKCI, ACTB, CRB1, SNAI2, PPP1CC, RASSF1, TEAD1, LLGL2, LIMD1, LATS1, SOX2, PARD3, CTNNA2, YAP1, CSNK1D, PALS1

Column: Table_10.xlsx-MAPK_signaling_pathway-gene
Caption: in other pathways were removed and the remained genes consisted of refined gene-specific pathways (**Supplementary Table 10**)  Click here for additional data file
Genes (159): PTPN5, MAP3K4, CACNA1B, PTPN7, MAPKAPK5, PLA2G4D, MAPK7, CACNA1D, HSPA6, MAP3K13, ELK1, DUSP9, MAP4K2, DUSP8, CACNA1A, DUSP4, RASGRP2, CACNA2D3, RPS6KA4, CACNA1G, MAP2K3, CACNB2, MAPKAPK2, RPS6KA5, MAP4K1, FLNB, MKNK2, CACNB3, PPM1B, CACNG4, CACNG2, MAPK14, TAB2, MAPK13, MAPK8IP1, RAP1A, STMN1, RASGRP4, DDIT3, CACNG1, RAPGEF2, HSPA1B, RPS6KA1, HSPA1L, RASA2, ARRB2, PLA2G4E, CACNA1C, CACNA1I, PLA2G4C, PTPRR, TRAF2, CACNA1E, MAPT, NFKB2, DUSP10, CACNB4, RASGRF2, CACNA2D4, GNA12, MAP4K4, MAPK8IP3, PPP5C, TAOK2, CACNB1, CACNA1H, TRADD, DUSP16, TAOK1, IL1A, MAP2K4, IL1RAP, CACNA2D2, MAP3K1, RPS6KA2, RPS6KA6, DUSP7, MAP3K11, RASGRP1, JMJD7-PLA2G4B, HSPA8, IL1R1, MRAS, MAX, SRF, FLNC, MAP3K14, PAK1, CACNG3, RASA1, RASGRF1, RPS6KA3, CACNA1F, STK4, DUSP5, TAOK3, ECSIT, PLA2G4F, MAP3K12, IL1B, PLA2G4A, MKNK1, PAK2, DAXX, MAP2K6, CACNA1S, MAPKAPK3, CRK, DUSP3, CDC42, MEF2C, TNFRSF1A, RAP1B, IRAK1, MAP2K7, DUSP1, TRAF6, LAMTOR3, PPM1A, MAP3K2, DUSP2, MAP3K8, RRAS2, MAP3K6, CRKL, CACNA2D1, IRAK4, ARRB1, MAP4K3, PLA2G4B, RASGRP3, TAB1, CACNG5, HSPA1A, HSPB1, MAPK11, NF1, MECOM, CD14, HSPA2, MAPK12, ELK4, MAP3K5, DUSP6, RRAS, MAP3K20, JUND, MAP2K5, MYD88, CACNG7, RELB, BRAF, MAP3K3, CACNG6, FOS, MAPK8IP2, ARAF, CACNG8, FLNA

Column: Table_10.xlsx-Notch_signaling_pathway-gene
Caption: in other pathways were removed and the remained genes consisted of refined gene-specific pathways (**Supplementary Table 10**)  Click here for additional data file
Genes (37): DTX4, MAML1, DTX2, NOTCH3, KAT2B, LFNG, RBPJ, CIRSR, DTX1, NUMB, NCSTN, PTCRA, NOTCH4, DLL1, KAT2A, JAG1, PSENEN, MFNG, HES1, HES5, RFNG, APH1B, DTX3, MAML2, PSEN2, APH1A, ADAM17, NUMBL, NCOR2, RBPJL, JAG2, DLL4, MAML3, SNW1, DTX3L, NOTCH1, NOTCH2

Column: Table_10.xlsx-P53_signaling_pathway-gene; Table_10.xlsx-PI3K-Akt_signaling_pathway-gene
Caption: in other pathways were removed and the remained genes consisted of refined gene-specific pathways (**Supplementary Table 10**)  Click here for additional data file
Genes (36): CCNG1, TP53AIP1, GORAB, SHISA5, APAF1, RRM2, PMAIP1, RRM2B, BID, SESN2, TP53I3, COP1, EI24, MDM4, CASP8, CD82, ZMAT3, DDB2, CCNG2, RPRM, BAX, SIVA1, SESN1, GTSE1, SERPINB5, PIDD1, IGFBP3, RCHY1, PPM1D, ADGRB1, AIFM2, CYCS, STEAP3, PERP, TNFRSF10B, SESN3

Column: Table_10.xlsx-TGF-beta_signaling_pathway-gene
Caption: in other pathways were removed and the remained genes consisted of refined gene-specific pathways (**Supplementary Table 10**)  Click here for additional data file
Genes (44): DCN, ROCK1, ACVR1B, FST, NOG, ZFYVE16, FMOD, SMAD9, GREM2, IFNG, NODAL, ACVR1C, ZFYVE9, ACVR1, ID4, FBN1, ACVR2A, NEO1, RGMA, SMAD6, LTBP1, SMAD5, AMHR2, ID3, GREM1, SMURF2, INHBC, PITX2, TGIF1, SP1, THSD4, HJV, HAMP, CHRD, NBL1, SMURF1, RGMB, INHBA, ACVR2B, LEFTY2, TGIF2, INHBB, LEFTY1, INHBE

Column: Table_10.xlsx-Wnt_signaling_pathway-gene
Caption: in other pathways were removed and the remained genes consisted of refined gene-specific pathways (**Supplementary Table 10**)  Click here for additional data file
Genes (72): CXXC4, WIF1, ROR1, VANGL1, NOTUM, PLCB4, CBY1, NFATC2, LRP5, CSNK2B, GPC4, RSPO1, TBL1Y, CAMK2D, CAMK2G, RSPO2, CSNK2A1, LGR6, CACYBP, NKD2, PPARD, SFRP1, PRICKLE2, PLCB2, FRAT2, RNF43, SOX17, DAAM1, SERPINF1, LGR5, SOST, SFRP4, PORCN, CSNK2A2, PLCB3, PRICKLE3, SFRP5, LGR4, DAAM2, DKK2, PRICKLE4, TBL1X, DKK4, ZNRF3, SFRP2, RSPO4, TBL1XR1, CTNNBIP1, RYK, CHD8, CSNK2A3, RSPO3, ROCK2, MMP7, CSNK1A1L, CSNK1A1, VANGL2, PRICKLE1, LRP6, ROR2, DKK1, INVS, CER1, CTNND2, FOSL1, NFATC4, CAMK2A, CCN4, PLCB1, SENP2, RUVBL1, CAMK2B

Column: Table_12.xlsx-Urologic_common_gene_pathway-common_gene
Caption: annotated in eight canonical pathways for the above four major categories was summarized in **Supplementary Table 12**  Click here for additional data file
Genes (243): CSNK1A1, PHLPP2, MAPK8, MDM2, EGFR, NFATC3, MAP4K3, RASA2, PRICKLE2, SERPINB5, KITLG, FZD2, CDC27, DLG2, YWHAB, PPP2CA, CYCS, SMAD5, PPP1CB, TLR4, ACVR2A, PRICKLE1, MAP3K3, BMPR2, PIK3R1, VEGFA, ACVR2B, DUSP8, CTNNB1, DDIT4, DKK2, FASLG, GNB1, CDKN1B, SMAD2, WNT10B, DUSP1, ELK4, MAP3K1, CDC25A, SESN3, ITGA5, PDGFRA, PSEN1, SMURF2, TP53, MAPK1, COL4A1, FOXO3, GNB2, PDPK1, IGF1R, TFDP2, YWHAH, DUSP10, DTX3L, SMAD7, CRKL, PPP3CA, MOB1A, IRAK1, DVL1, CCN4, ROCK1, MAPK14, FRAT2, STAG1, SRF, TBL1XR1, PIK3CA, BBC3, LAMC1, NCSTN, CHD8, BRCA1, ID4, INSR, DTX2, PIK3R3, NGFR, ZNRF3, BMPR1A, ATM, OSMR, TAB2, SMC1A, GNG12, RSPO3, TGIF1, RPS6KA3, NRAS, ITGA6, SMAD6, RHOA, PPP2R5E, CDK2, VANGL2, EIF4E, MAPKAPK5, WNT2B, TEAD1, FGF2, BMP2, NF1, MEF2C, THBS2, HGF, CCND1, MYC, RPS6KA5, GPC4, MAP2K7, IRS1, MAP4K2, ORC4, GDF6, PTK2, RBPJ, YWHAQ, FAS, PRKCA, BMP7, PARD6B, STEAP3, RGMB, ERBB4, MOB1B, RASGRP1, TGFBR2, PPM1D, BIRC5, APC, CCNA2, G6PC1, DTX4, YWHAG, ROR1, NF2, STK3, HSP90AA1, CRK, DAAM1, CTNNBIP1, THBS1, CCNE2, CCND2, WEE1, WWC1, JUN, WNT1, LRP6, FBN1, AKT2, E2F1, CASP3, PPP3CB, IL6R, MCL1, ZMAT3, TNFRSF10B, MDM4, CDC42, TGFB2, PRKACB, STK4, PITX2, TNR, MAPK10, CDKN1C, PRKAA2, SP1, RPS6KB1, PTEN, RPS6KA4, SMAD4, NOTCH1, BCL2L11, RAP1A, FOS, CDK6, JAG1, CDKN2A, GSK3B, PPP1CC, IL6, SMAD9, RGMA, WNT3A, STAG2, E2F3, IGF1, CCNG1, AKT1, FZD7, NLK, MAP3K2, CACNA1I, CSNK2A1, MAGI2, ITGB8, CACNA2D1, ROCK2, MTOR, IGF2, MAP2K1, PRKACA, ACVR1C, RAPGEF2, E2F2, HSPA8, KIT, FZD9, ACTG1, ID2, CREB3L2, TGFBR1, SFRP1, YWHAZ, NCOR2, ACVR1, SMURF1, BCL2, GRB2, RAC1, TAOK1, TSC1, DVL3, RB1, PMAIP1, FZD3, ITGB1, NOTCH2, CDKN1A, HSPA1B, MKNK2, SESN1, YAP1, PIK3CB, VANGL1, WNT5A, KRAS, CREB1, DUSP5

Column: Table_12.xlsx-Gynecologic_common_gene_pathway-common_gene
Caption: annotated in eight canonical pathways for the above four major categories was summarized in **Supplementary Table 12**  Click here for additional data file
Genes (387): SMAD1, TAOK3, TEAD1, MCM7, MAPK8, LRP6, WNT2B, ACVR1, WNT3A, TGIF1, CAMK2A, ABL1, SGK3, BTRC, PPP2R5E, SESN2, TBL1X, SP1, SENP2, ACTB, RXRA, CDK2, CHRM2, ITGB4, DLL4, DKK1, RRAS2, MAP2K7, YAP1, PARD6B, DLL1, CDK1, DUSP2, PALS1, FGF5, MAP3K8, MAPKAPK5, NOTCH1, APC, FZD4, MCL1, TP53, STK4, TNFRSF10B, ITGA10, IFNAR2, PRKAA1, RASA1, TP73, CREB3L2, FGF7, IGF1R, RAP1A, MOB1A, RBPJ, RASSF1, STAG1, CCNB1, MDM4, IL6, MAPK14, ITGA6, MAP4K3, TLR2, TNF, VEGFA, MAP3K11, E2F5, ARRB1, MAGI2, MYC, PPP2CA, RASA2, PDGFB, SOS2, FZD9, SESN3, PSEN1, MAP3K12, MAP2K1, FLNB, GSK3B, CRKL, EIF4E, WNT9B, YWHAZ, PIK3R3, DUSP1, FRAT2, WNT4, KITLG, LATS2, BMP8B, ANAPC7, CDKN1A, HGF, CYCS, LAMA3, GNB5, HSP90AA1, RAD21, MAD2L1, SCRIB, CDC37, SOS1, MAML2, CCNE2, CACNG8, LAMA4, WNT10B, ACVR1B, MAP4K2, PDPK1, ZMAT3, CACNA2D2, DTX4, DVL3, FOS, CDC23, CCNA2, IFNAR1, PDGFRA, PKMYT1, BAMBI, LEFTY1, FZD7, CTBP1, FGF10, CDC42, FRMD6, KAT2A, YWHAQ, E2F1, CACNB1, IGF1, PTTG1, HRAS, PTEN, PPP3CA, COL4A3, EGFR, SMC1A, PARD3, PPM1D, CDKN1B, CDC6, CHEK2, MAP3K7, RPS6KA6, CSNK1A1, FAS, ROCK1, RAPGEF2, THBS1, RPS6KA4, DUSP10, NFATC2, WNT5A, BRCA1, IGF2, PRKCB, F2R, PRICKLE2, TGFB2, SAV1, TP53BP2, FGF2, TBL1XR1, CDC25A, SMAD7, TGFBR2, CASP9, MYB, HSP90AB1, YWHAH, COL4A1, JAK2, JUN, TAOK2, RAC1, ACVR2A, RAF1, ACVR2B, SMAD4, PLK1, DUSP8, MRAS, TFDP1, ITGA2, MTOR, SERPINE1, GHR, IL1RAP, RGMB, ERBB4, E2F3, WNT7A, KDR, ZFYVE9, TCF7L2, CCNG1, EP300, CSNK2A1, SMAD2, FLNA, MAP3K1, PLCB1, PPP2R1A, PPM1A, AMOT, CDH1, IL6R, IKBKB, GDF6, EFNA3, FGF9, YWHAE, TLR4, IFNB1, NR4A1, MEF2C, STEAP3, DVL1, TCF7L1, INSR, HSPA8, PIK3CB, FBXW11, RB1, VANGL2, NFATC3, ERBB3, FZD3, JAK1, DLG2, NLK, ITGB1, PRKAA2, KIT, FOXO3, SMAD6, CSF1, THBS2, MAP3K5, CACNA2D1, CAMK2G, DUSP16, PPARD, AKT2, STK11, AXIN2, EREG, MCM3, ITGB8, STMN1, RAP1B, CDC7, PMAIP1, ZFYVE16, MKNK2, FLT1, GNB1, LAMC1, PHLPP2, PKN2, CCNE1, DUSP6, ATM, PRKCA, CACNB2, ITGA5, MAPK9, PHLPP1, GNB4, BCL2, IRS1, RBL2, DUSP7, ESPL1, VANGL1, BCL2L11, RGMA, AKT1, HSP90B1, ITGA3, ELK4, FZD5, BDNF, PRKACB, WEE1, EIF4B, BID, BMP2, ROR1, MAP2K6, SMURF1, CDK6, RPS6KA3, IRAK4, HSPA1B, CCND1, ZNRF3, ITGB3, CACNA1C, NOTCH2, FGF1, MAP3K3, TSC1, CRK, GRB2, RBL1, PPP2R2A, CDC14B, PIK3CA, SMAD3, CTBP2, PPP3R1, MDM2, TGFBR1, MOB1B, PAK2, PPP2R5C, GNG12, FBN1, PPP2R5D, THEM4, CHEK1, TGFB1, RASGRF2, DUSP4, MAP3K2, CTNNBIP1, CDC25B, AIFM2, SESN1, NFKB1, JAG1, CDK4, E2F2, SMAD5, ID4, PIK3R1, RPS6KA1, WWC1, ROCK2, CCND2, PIK3R2, BRAF, ADAM17, RRM2, RHOA, BIRC5, KRAS, NOG, TAB2, ID2, CREB1, CDC14A, GNA12, CCNG2, KAT2B, MAP3K4, BMPR2, TGIF2, CACNA1I, SRF, AJUBA, LPAR2, RASGRP1, CREB5, CASP8, FZD6, NUMB, RPS6KA5, RPS6KB1, HDAC2, COL1A1, NCSTN, BMPR1A, NRAS, EPOR, SMURF2, IRAK1, ORC4, NFATC1, TAOK1, MAPK1

Column: Table_12.xlsx-GI_common_gene_pathway-common_gene
Caption: annotated in eight canonical pathways for the above four major categories was summarized in **Supplementary Table 12**  Click here for additional data file
Genes (254): PIK3CG, ORC4, KRAS, BCL2, FGF9, MAP2K6, RPS6KA6, TNC, LAMB1, PLK1, ATM, AKT1, FGF18, DLL4, SMURF1, FGF10, BMPR2, NF2, CCND1, RPS6KA4, AXIN2, CDKN1A, MAP2K1, ROCK2, FN1, SOS1, EGFR, NCSTN, STK4, DUSP16, ITGB8, MAPK8, TSC1, GNB1, BRAF, PRICKLE4, SRF, FZD6, CDK2, MAP3K3, CCNE1, SENP2, PARD6B, FAS, PDGFRA, BCL2L11, PRKACB, EIF4B, TEAD1, PPP2R2A, SMAD5, RPS6KA5, SMAD3, CACNB2, IFNB1, ACVR1, BRCA1, MOB1A, ERBB4, CRKL, MCL1, MAP2K7, PIK3CA, RASGRP3, RAPGEF2, RAP1B, CACNA1E, SGK1, ACVR1C, DUSP1, GDF6, ITGB4, KIT, CDC20, ROCK1, ACVR2A, APC, NOTCH1, NRAS, E2F2, CDKN2A, FGFR3, AIFM2, CSNK1A1, MKNK2, CREB3L2, MAPK1, SMC1A, SESN2, IGF1, ESPL1, ITGA9, TNF, MEF2C, CCND3, ITGB1, CHEK1, EP300, DTX4, MAPKAPK5, EIF4EBP1, JAK1, MET, THBS1, JAG1, RB1, CASP3, TGFBR2, CCND2, YWHAE, PTEN, MAP3K1, PPP1CB, SKP1, MAPKAPK2, LAMTOR3, E2F1, VEGFA, NEO1, CDK6, HSPA1B, MAP4K2, CDKN1B, PDPK1, EIF4E, MAP2K3, PPP3R1, E2F3, PIK3R1, ACTB, SMAD2, MDM2, FGF5, AKT2, PMAIP1, YAP1, CDC23, CAMK2G, RAD21, PKMYT1, SP1, RGMA, STMN1, STEAP3, EREG, PRICKLE1, NOTCH2, DUSP6, COL4A2, CDC27, NF1, TAOK1, CREB5, FRMD6, SOS2, FZD4, RPS6KA3, CTNNBIP1, E2F5, MAPK14, MYC, CSF1, YWHAQ, IL6R, CDC6, TFDP2, BMP7, CDK1, PRKACA, MAP3K5, ELK4, ERBB2, TBL1XR1, MDM4, RBPJ, FLNA, GNG12, ACVR1B, FASLG, CSNK2A1, NCOR2, NFKB1, WWC1, FGF2, MAP3K2, PIK3R3, CCNG1, VANGL1, CREB1, SESN3, CCNA2, RRM2, ZMAT3, CCNE2, TEAD3, PPP2R5E, TCF7L2, WNT4, COL4A1, BAMBI, PAK2, PPM1A, TGFBR1, IFNG, RPS6KB1, WEE1, SGK3, AJUBA, SMAD4, WNT2B, SMAD7, GPC4, CDC25A, FZD5, SMURF2, MAP2K4, TP53, RBL1, IGF1R, RRAS2, ZFYVE9, TGFB1, HSPA8, SERPINE1, GRB2, CDC37, RAP1A, LAMC1, ACTG1, MTOR, PRKAA1, GSK3B, HSP90B1, ACVR2B, JAK2, ITGA5, TLR4, CDH1, PPP2CA, INHBA, DUSP3, CRK, HSP90AA1, NFATC3, PKN2, IRS1, PPM1D, SMAD1, YWHAZ, HES1, IL6, ADAM17, CDK4, TNFRSF10B

Column: Table_12.xlsx-Thoracic_common_gene_pathway-common_gene
Caption: annotated in eight canonical pathways for the above four major categories was summarized in **Supplementary Table 12**  Click here for additional data file
Genes (363): NOS3, CCNB1, NRAS, SESN3, TP53, GADD45A, PRICKLE2, FGFR3, CSNK2A1, CCNE2, NF1, KIT, CHD8, MAP3K4, PPP1CC, PTTG1, E2F5, VEGFA, ROCK1, GNG5, LEFTY1, TGFB1, BBC3, MAGI1, COP1, SGK1, JUN, MEF2C, WNT4, APAF1, E2F3, TNFRSF10B, PLA2G4F, FOXO3, IL6, SMAD2, FZD4, CCND1, RPS6KB1, TTK, DKK2, LIMD1, IFNAR1, CCNA2, YWHAH, MAP3K3, SMAD1, CREB1, IGF1, PARD6B, RASA1, TEAD1, IGF2, PIK3CA, BMPR2, LAMC1, TGFBR1, DUSP3, CCND3, PHLPP2, SESN2, DUSP16, ACVR1B, LAMC2, COL1A1, NFKB1, RAP1B, SMAD7, RPS6, COL4A1, MYC, BCL2L1, EFNA3, TGIF1, WNT5A, JAG1, NKD1, WWC1, FN1, YWHAE, AXIN2, ITGB1, CCN2, FLNA, MCL1, RB1, LAMA4, BMP7, FGF2, MAP2K3, GNB1, MAP4K3, RXRA, DUSP4, DUSP1, TGFA, PIK3R1, STMN1, LAMTOR3, FZD6, AMOT, MTOR, HSPA1B, HDAC2, EP300, CCNE1, MOB1B, BID, DVL3, CRKL, E2F2, CSF1R, DDIT4, TEK, APC2, RBL2, IFNAR2, PSEN1, SRF, RPS6KA1, MAPK14, CDKN1A, CACNA1C, RASGRP1, EGFR, NCOR2, CTBP1, FST, WEE1, DUSP7, MAP3K14, ACVR1, FLNB, GDF6, AKT1, CCN4, PMAIP1, SOST, RASSF1, RRM2, LRP6, CDKN2A, SOS2, BAMBI, CYCS, DUSP8, ACTG1, SMURF2, CTNNB1, BCL2L11, NGFR, PPARD, MDM4, PRKACB, PPM1D, ITGA10, SYK, ROR1, PPP3R1, MKNK2, NFATC3, ADAM17, ZNRF3, WNT1, STK4, DLG2, MECOM, ITGA5, NR4A1, MAP2K7, ORC5, ITGA9, ID4, PRKAA1, CDC37, CCNG1, PTEN, SMAD4, PLK1, OSMR, EIF4B, PPP2R1A, FOS, GNB4, TFDP2, EIF4E, CASP3, AKT2, SOS1, STEAP3, CDC25B, FGF9, KAT2B, BMPR1A, SP1, SMAD6, COL6A3, NOTCH2, PPP2R5E, BCL2, MAX, CDKN1C, ITGB3, WNT10B, MAPK8, PDGFRA, JAK1, SMAD5, IKBKB, ITGA2, MDM2, INHBA, RGMB, HSP90AA1, SESN1, PDPK1, COL4A2, PDGFB, INHBB, TGFBR2, TGIF2, BRCA1, IFNG, RPS6KA6, BMP2, TCF7L2, BUB3, ACVR2B, VANGL2, CACNG8, CDK2, ITGA3, DAAM1, CAMK2A, RPS6KA5, MRAS, CRK, CSF1, MAP2K1, PPP2R2A, IRAK4, CDC42, CDK6, FZD5, CACNA2D2, DUSP5, TAOK1, TP73, PPP5C, NLK, CHEK1, RAF1, CHEK2, DTX3L, NUMB, PLA2G4A, RAC1, NF2, DKK1, RELA, CACNA2D1, COL6A2, DBF4, MAP3K7, ZMAT3, APC, ACTB, RGMA, PPP2CA, YWHAQ, ELK4, WNT2B, RPS6KA4, CDC6, TLR4, ERBB2, CDK1, CDKN1B, DLL1, BTRC, CACNA1E, THEM4, YWHAZ, PRKACA, IL6R, FBN1, CDC23, CREB5, MAP3K1, PPP1CB, COL1A2, SKP1, E2F1, MAPK1, PIK3R3, ERBB3, MET, RAP1A, WNT9B, IL2RB, KRAS, TBL1X, PCK2, TGFB2, RSPO2, CTNNBIP1, CDC14A, MAPKAPK5, ESPL1, FZD3, HSP90B1, IGF1R, DLL4, SENP2, MAP4K2, LAMB3, SERPINE1, FGF7, HGF, ITGB8, HSPA8, YWHAG, LTBP1, SFRP1, AJUBA, YWHAB, TEAD3, FGF1, DTX4, NOG, RPS6KA3, ITGA6, FGFR1, ERBB4, COL2A1, CCND2, NCSTN, FZD9, MCM4, CDK4, IRS1, DTX2, TAB2, PPP3CB, NOTCH1, CSNK1A1, SMC1A, CDC25A, FASLG, MAP3K2, TSC1, GPC4, GNG12, MAPK3, GSK3B, ROCK2, HSP90AB1, THBS1, RBPJ, TBL1XR1, ABL1, PDGFA, ITGA11

Column: Table_13.xlsx-Urologic_cancer-gene
Caption: and common genes regulated by prognosis-alternative miRNAs through MOS process proposed potential drug targets (**Supplementary Table 13**)  Click here for additional data file
Genes (206): ID2, NF1, WWC1, MCL1, EIF4E, THBS2, MAP2K7, CDK6, STK3, OSMR, SRF, SMURF2, APC, EGFR, IRAK1, IGF1R, CCNA2, DTX3L, IRS1, MAP3K2, TBL1XR1, WNT3A, GDF6, YWHAZ, ACTG1, GRB2, TEAD1, CSNK1A1, INSR, TP53, PRKAA2, ACVR1C, E2F2, ITGB8, FOXO3, LRP6, G6PC1, CCND1, RPS6KA4, PIK3CA, WNT2B, CASP3, CSNK2A1, MAPKAPK5, CCNG1, RSPO3, BMP2, DTX4, WEE1, SP1, NRAS, SMAD2, KITLG, PIK3R1, COL4A1, DLG2, TNFRSF10B, RGMB, PDGFRA, DAAM1, SMAD9, PITX2, BMPR2, MKNK2, TFDP2, NGFR, PDPK1, YAP1, MAPK14, PPP3CA, MEF2C, SMURF1, ITGA6, PRKCA, PPP1CB, RAPGEF2, CDKN1C, DUSP5, TLR4, SMAD5, RB1, ACVR1, HSPA8, ORC4, CCND2, NCSTN, RPS6KB1, DUSP10, MAP4K2, MAP2K1, IGF1, PHLPP2, CDKN1A, MAP3K3, CCN4, ACVR2B, NOTCH1, JAG1, TGFB2, CDKN1B, PTEN, SMC1A, TNR, CREB1, RAP1A, NFATC3, RPS6KA5, ITGB1, NLK, HSPA1B, CDKN2A, WNT1, ITGA5, KRAS, RHOA, YWHAQ, HSP90AA1, SESN3, PPP1CC, SERPINB5, SFRP1, VANGL2, TGFBR1, CTNNB1, GSK3B, JUN, MAPK10, PTK2, ROCK1, IL6, PRICKLE2, SESN1, BMP7, PMAIP1, THBS1, FZD3, STK4, PPP2R5E, HGF, STAG2, YWHAB, DVL3, BCL2, PIK3R3, BRCA1, RASGRP1, TAOK1, AKT2, BBC3, STAG1, GNG12, PIK3CB, MYC, CRK, RPS6KA3, MOB1A, TGFBR2, CCNE2, FASLG, VANGL1, CREB3L2, PSEN1, NCOR2, DKK2, MTOR, RASA2, MDM4, BCL2L11, E2F1, MAP3K1, CDC25A, FZD9, ID4, CRKL, SMAD7, ACVR2A, STEAP3, GNB2, PARD6B, E2F3, WNT5A, PRKACA, TGIF1, DDIT4, PRICKLE1, FBN1, ZMAT3, KIT, TSC1, RGMA, NOTCH2, MAPK1, IL6R, DUSP8, FGF2, WNT10B, DUSP1, RBPJ, PPM1D, LAMC1, GPC4, ROR1, VEGFA, FAS, CHD8, MOB1B

Column: Table_13.xlsx-Gynecologic_cancer-gene
Caption: and common genes regulated by prognosis-alternative miRNAs through MOS process proposed potential drug targets (**Supplementary Table 13**)  Click here for additional data file
Genes (363): FLNA, PPM1A, SMAD7, NFATC1, STK4, PTTG1, RAF1, MAP4K3, SGK3, BMP2, MOB1B, PAK2, SMAD2, SCRIB, TGIF2, PHLPP1, STMN1, RHOA, E2F1, IL6R, HDAC2, FZD9, VEGFA, RAC1, NFKB1, PRICKLE2, PDGFB, SENP2, KDR, DUSP7, MAPK14, CCND2, MEF2C, CACNA2D2, MAD2L1, WNT7A, MAP4K2, RAPGEF2, CRKL, LAMC1, FGF9, CSF1, MAP2K1, IKBKB, ROR1, RAP1A, IFNAR1, APC, AXIN2, FOXO3, MRAS, ACVR1B, EP300, GDF6, FZD6, PIK3CA, BIRC5, LRP6, RPS6KA5, CDH1, YWHAE, SOS2, FGF5, FGF7, EGFR, TP53, MAP3K8, RPS6KA6, NLK, COL4A3, FLNB, WNT3A, RBPJ, CDC25A, ZNRF3, KRAS, RPS6KB1, AMOT, ITGA10, RGMA, ROCK2, RPS6KA1, PHLPP2, ACVR2B, MAPK1, INSR, RRAS2, PRKCA, IFNAR2, EREG, TAOK2, ESPL1, DUSP1, GNB4, TNFRSF10B, CDC14B, CASP9, WNT2B, MAML2, MCM3, IGF2, TGFB2, ACVR2A, WEE1, DLG2, CTBP1, FOS, MAP2K7, FZD5, SMURF2, E2F2, ROCK1, RBL1, BMP8B, WNT10B, BTRC, CSNK2A1, PALS1, PRKAA2, SESN2, MYC, ZFYVE9, HGF, RAP1B, GSK3B, FGF2, BRAF, CCNB1, ERBB3, SMURF1, CACNA2D1, JAG1, DVL1, PPP3R1, ITGB8, ARRB1, GHR, SRF, WNT4, MCL1, HSP90B1, KAT2B, PPP3CA, DLL4, CDC6, THEM4, RASGRF2, KIT, BCL2, SMC1A, CDC14A, SMAD5, FBXW11, SMAD3, CACNA1I, CACNG8, LEFTY1, MYB, WWC1, AIFM2, FGF1, CDKN1B, FBN1, CCND1, THBS1, PIK3R1, MAGI2, TLR4, ITGA3, HRAS, TEAD1, MAP3K4, SOS1, CDK6, TP73, PPP2R1A, GNB1, HSPA1B, IRS1, FAS, RB1, PPP2R2A, NOTCH1, BID, RASA1, STEAP3, ADAM17, ACVR1, RASGRP1, COL4A1, TGFB1, CDKN1A, RPS6KA3, IL6, ITGA2, KITLG, ITGB3, CDK4, MAP3K2, TGFBR2, ZMAT3, PSEN1, BAMBI, IFNB1, ITGA6, LAMA3, PPP2R5C, E2F5, TGFBR1, DUSP16, PRKAA1, ACTB, MAP3K3, CDK2, CCNE1, TGIF1, CTBP2, MCM7, TAB2, FRMD6, CACNB1, CDK1, DUSP8, ITGA5, PLK1, CYCS, ITGB1, SMAD4, PPP2R5E, CAMK2G, VANGL1, YWHAZ, RRM2, TCF7L2, SMAD6, SERPINE1, ID4, FGF10, CHEK2, SESN1, AKT1, YWHAQ, CDC23, CDC25B, SP1, DUSP6, CREB3L2, BMPR1A, LAMA4, EIF4E, PDPK1, PIK3CB, GRB2, CASP8, CTNNBIP1, CAMK2A, NOTCH2, DKK1, BDNF, COL1A1, CCNG2, RASA2, HSPA8, SMAD1, MAP2K6, DLL1, AKT2, MAPK8, BCL2L11, NOG, YWHAH, FLT1, EFNA3, AJUBA, JAK2, BMPR2, EPOR, IGF1R, TFDP1, NFATC2, PPARD, ORC4, NRAS, PMAIP1, TBL1XR1, ELK4, MAP3K5, NCSTN, PIK3R3, CCNG1, MAP3K7, TAOK1, HSP90AA1, LATS2, DVL3, RXRA, PPM1D, CDC7, FZD7, CHEK1, GNG12, MAPKAPK5, E2F3, RGMB, CRK, ATM, SAV1, THBS2, BRCA1, MOB1A, VANGL2, WNT5A, GNA12, PARD6B, PKN2, MAP3K12, CCNE2, YAP1, DUSP10, CHRM2, ABL1, RPS6KA4, EIF4B, PPP2CA, CCNA2, JAK1, IGF1, MTOR, FZD3, PKMYT1, MAP3K1, TNF, STAG1, CDC37, FZD4, CREB5, DTX4, ID2, PTEN, CACNB2, NFATC3, MAP3K11, ITGB4, IRAK1, PDGFRA, SESN3, CSNK1A1, JUN, PIK3R2, MKNK2, PPP2R5D, KAT2A, MDM2, GNB5, FRAT2, WNT9B, RAD21, MDM4, DUSP4, PLCB1, TSC1, CREB1, ERBB4

Column: Table_13.xlsx-Gastrointestinal_cancer-gene
Caption: and common genes regulated by prognosis-alternative miRNAs through MOS process proposed potential drug targets (**Supplementary Table 13**)  Click here for additional data file
Genes (253): PARD6B, FAS, RPS6KA6, PAK2, TFDP2, HSP90AA1, CCNA2, MEF2C, TP53, SP1, NFATC3, GDF6, E2F5, IGF1R, PLK1, LAMC1, CSNK2A1, CASP3, GPC4, PPM1D, MAP2K3, E2F2, WNT4, PRKACA, ACVR2A, RAP1B, YWHAQ, CDC25A, RBL1, EIF4EBP1, AIFM2, WWC1, TGFBR1, TNFRSF10B, ITGA5, STK4, CCND2, FZD4, NRAS, SMURF2, BCL2L11, ZFYVE9, TNC, NF1, ACVR1C, NCSTN, SGK1, EIF4B, INHBA, IRS1, MET, ACVR2B, VANGL1, KIT, FZD5, RPS6KA3, HSPA1B, RAD21, TEAD1, MAP2K7, CTNNBIP1, FGF5, ITGB1, DUSP6, CDH1, RASGRP3, ACTB, CDKN1A, PRICKLE4, ELK4, CDK1, RBPJ, E2F1, IL6R, ROCK1, HES1, TEAD3, SERPINE1, PIK3CA, MAPK1, RGMA, BMP7, DUSP3, DUSP16, SESN2, PDGFRA, LAMTOR3, RAP1A, CHEK1, MAPKAPK5, RAPGEF2, CACNA1E, ESPL1, ITGB8, MAP2K1, CDKN1B, PRKAA1, PIK3R3, SMC1A, TNF, E2F3, TSC1, CCND3, NOTCH1, EIF4E, CAMK2G, CDC6, ERBB2, ITGB4, RPS6KA4, AJUBA, FZD6, TGFBR2, ERBB4, PPP3R1, EP300, TGFB1, CREB1, NEO1, CREB3L2, SMAD2, TBL1XR1, PMAIP1, SENP2, CDK4, DLL4, NFKB1, ORC4, CACNB2, CCND1, HSP90B1, MDM4, MOB1A, CDC27, JAK1, NCOR2, RRAS2, SMAD7, SMAD5, CRK, SMAD4, ROCK2, CRKL, JAG1, CSNK1A1, MDM2, NOTCH2, KRAS, EGFR, SGK3, PRKACB, CCNE2, MYC, APC, IFNB1, PKMYT1, CDK6, SOS2, VEGFA, CDKN2A, PPP2R5E, FGF10, CDC20, RPS6KA5, GSK3B, CSF1, SMAD1, MAPK8, SMAD3, FGF18, GNG12, CREB5, FLNA, MAP4K2, HSPA8, SRF, EREG, FN1, TAOK1, MAPK14, CCNE1, ATM, RB1, ZMAT3, WNT2B, ITGA9, BMPR2, BCL2, PIK3R1, PDPK1, STMN1, PIK3CG, ADAM17, BAMBI, IL6, YAP1, SKP1, MAP3K1, FGFR3, YWHAZ, BRCA1, PTEN, FGF2, SESN3, GNB1, MKNK2, DUSP1, RPS6KB1, CDC23, COL4A1, GRB2, ACVR1B, PPP1CB, FGF9, LAMB1, MAPKAPK2, PPM1A, MCL1, MTOR, ACVR1, ACTG1, AKT1, MAP3K3, STEAP3, MAP2K4, SMURF1, BRAF, MAP3K5, WEE1, IFNG, TCF7L2, COL4A2, MAP2K6, TLR4, DTX4, PPP2CA, NF2, RRM2, AXIN2, THBS1, MAP3K2, YWHAE, JAK2, SOS1, FASLG, AKT2, PRICKLE1, PKN2, FRMD6, IGF1, PPP2R2A, CDK2, CDC37

Column: Table_13.xlsx-Thoracic_cancer-gene
Caption: and common genes regulated by prognosis-alternative miRNAs through MOS process proposed potential drug targets (**Supplementary Table 13**)  Click here for additional data file
Genes (331): ITGB1, APC, MKNK2, ID4, ITGA11, CHEK2, NCOR2, CCNE1, RRM2, WWC1, PPP2R1A, SRF, BTRC, LAMA4, TAOK1, ERBB4, SMURF2, FLNA, RBPJ, FASLG, ROCK2, SGK1, RPS6KB1, LIMD1, TGFB1, CHEK1, SOS1, E2F1, CSF1, FZD6, CACNA1E, CACNA1C, ACVR1, MAP3K3, WNT1, ITGA6, PPM1D, ACVR1B, PPP2R5E, BAMBI, MDM2, CRKL, SOS2, COL1A1, FGF7, AXIN2, HSP90AA1, PPP1CB, ROCK1, MAP3K1, MAP3K4, YWHAQ, MYC, KIT, NCSTN, SOST, PTEN, IFNAR2, ACTB, ITGA10, NRAS, ZMAT3, EP300, COL4A1, DUSP7, WNT2B, TBL1XR1, MAP2K7, JAG1, BMPR2, DTX3L, TEK, APC2, WEE1, IRS1, TP53, WNT5A, GNB1, RASSF1, PRKACA, CCNA2, FST, TAB2, IL6, PTTG1, FGFR3, MOB1B, DUSP1, SMAD2, DTX4, WNT10B, ERBB2, RGMA, LTBP1, CCNE2, MRAS, SMAD4, SMAD1, DUSP8, FGF2, CTNNBIP1, TGFBR1, NOG, PLA2G4A, THBS1, PMAIP1, PPP2R2A, SESN2, RSPO2, CDKN1C, NKD1, VEGFA, MAP3K2, FZD5, EIF4E, BID, LAMC1, NFKB1, RPS6, GNG12, MAP3K7, KAT2B, CDC25B, HSP90B1, FN1, DLL4, TGFA, CDK4, DDIT4, PIK3R1, IGF1, SP1, COL4A2, RPS6KA1, MDM4, SMAD5, COL6A3, YWHAB, LRP6, CREB1, PIK3R3, RAP1A, THEM4, CSNK2A1, COL1A2, PDPK1, RASGRP1, IL6R, DUSP16, DBF4, RPS6KA5, MAP2K1, JUN, SMAD6, RAP1B, NOS3, KRAS, ITGA9, BCL2, MAPK8, CCND2, TGFBR2, TEAD3, GDF6, RAC1, FBN1, RPS6KA4, CCND3, FOXO3, BBC3, ITGA3, CDC37, PCK2, CDKN1A, DVL3, STEAP3, PRKAA1, PPARD, ERBB3, TEAD1, DAAM1, CASP3, SESN3, ELK4, RASA1, DUSP4, INHBA, ITGB3, ADAM17, CDKN2A, E2F5, RAF1, PPP3CB, MAP4K2, FZD9, PRICKLE2, DUSP5, HSPA1B, IGF1R, CRK, GPC4, ZNRF3, ESPL1, FGF1, PDGFB, RPS6KA3, FGF9, ITGB8, MTOR, IFNAR1, ROR1, LAMB3, IL2RB, EGFR, CDKN1B, MAPK14, YWHAH, PHLPP2, PPP1CC, PLA2G4F, YWHAE, SKP1, WNT4, ACTG1, NF1, CDC42, CDC23, ACVR2B, SERPINE1, TLR4, DTX2, PPP3R1, CTBP1, MET, MAX, IKBKB, EFNA3, APAF1, RELA, SMC1A, BCL2L1, RBL2, BCL2L11, SESN1, CAMK2A, E2F3, OSMR, ITGA2, GADD45A, AKT2, LEFTY1, TGIF2, MAPKAPK5, NOTCH2, CCN2, PARD6B, PSEN1, DLL1, PPP5C, NLK, TSC1, HGF, PLK1, CDC25A, COL2A1, YWHAZ, FZD3, SYK, FGFR1, AJUBA, AKT1, CCND1, DKK1, NOTCH1, CDC14A, E2F2, MAP4K3, COP1, VANGL2, WNT9B, AMOT, EIF4B, PDGFRA, CDK1, LAMTOR3, GSK3B, SMAD7, CCNB1, CDK6, MCL1, CHD8, TGFB2, SENP2, CSNK1A1, RB1, BRCA1, CDC6, CSF1R, DLG2, TGIF1, CCN4, CACNA2D1, MAP2K3, CCNG1, INHBB, TTK, GNG5, MCM4, NGFR, MEF2C, BMPR1A, HSPA8, TFDP2, PIK3CA, ITGA5, NFATC3, NF2, RPS6KA6, ABL1, TNFRSF10B, FZD4, RXRA, MAPK1, DUSP3, CYCS, IRAK4, BMP7, IFNG, MAGI1, BMP2, STK4
